Source: Rummagene, which extracts columns of genes from supplementary tables. Genes are given as human symbols even where the study used another organism, and not in the table's order.

Genes (769): HNRNPA2B1, SHMT2, ACTR2, HNRNPA3, RPS12, SOD1, PSMA5, ADH5, TRIM28, MDN1, BASP1, ILF2, CDK1, GAPDH, PLEC, KHSRP, NAP1L4, ST13, CTTN, RPS5, EFTUD2, PSMA3, KTN1, NDUFA5, GPI, MIX23, XRCC6, VIM, DDX3X, NUP205, ACACA, CNDP2, SERPINH1, SLC2A3, SMARCA5, RPL18, CAPNS1, PSIP1, ITGB1, ARCN1, H1-5, MVP, FLNB, RPL13, SND1, DBN1, IMMT, HBE1, RPL23A, NMT1, LRRC59, EIF3M, MT-CO2, AFG3L2, FTH1, HDLBP, RPS27, TUFM, LMNA, RAB7A, HBG1, ESYT1, RPS28, PFN1, EIF3C, CKAP4, SFPQ, PAICS, RALY, PPIL2, SRPRA, NUMA1, SPTAN1, NSUN2, SRPRB, MAD2L1, ARPC4-TTLL3, PSMC5, RAB10, TALDO1, UQCRQ, TOP1, EPHX1, U2AF1, VBP1, RPL3, OAT, NUP107, NAMPT, RPL36A, RPS3A, RPL27, PRDX3, APRT, RPS8, PHB1, RPL10A, ERH, GANAB, RCC2, BAG2, EPRS1, RPS26, IMPDH2, MCM5, H2AZ2, PFDN1, RALB, PDIA6, MYDGF, ORC1, ATP5F1A, VDAC1, SEPTIN7, POLR2A, SLC2A1, RAN, RPL11, SF3B1, RPS10, MSN, SON, TOMM40, RANBP2, MDH1, CTSB, STAT1, DAD1, RAD23B, PGK1, PCBP1, DIAPH1, RPS24, PLIN3, PSMD12, COTL1, RPS23, CISD1, LONP1, RTRAF, SSR4, ANXA2, CMPK1, FH, WDR12, RAB14, CCT7, MYH10, ACO2, H2AX, ATIC, RPN2, CACYBP, PGAM1, DPYSL2, YWHAE, EEF1D, TXNDC5, UBE2I, ETFA, EEA1, CHD4, VDAC3, SCP2, AHNAK, CRYZ, WDR1, GOT2, LSM4, RPS15A, GNB2, MCM6, COPA, KRT8, RPSA, MAT2A, CAVIN1, EIF3A, U2AF2, PRDX1, SPTA1, PDIA4, TPT1, SNX2, RPS25, NOP2, H1-4, UBR4, LAMP2, ELOB, S100A11, HYOU1, MYH9, FUBP1, PGAM5, PPIA, ANXA5, LBR, TWF1, SRRT, TKT, STOML2, NUDT21, RDX, TPM3, RARS1, RPL5, NOMO2, TBCA, FASN, SEC22B, RTCB, ATP13A1, VAPB, GDI2, PSMB7, H4C1, EIF3I, RPL17, DDX17, GNAI2, NUDT5, CDC123, GOT1, IARS1, RPL28, EIF3L, SLC25A11, PSMD1, GSTO1, PARP1, GLUD1, VDAC2, COX5A, RBM3, PSMA1, AUP1, PFDN2, RAB6A, SSRP1, CNPY2, GSTP1, SSBP1, PEDS1-UBE2V1, XRCC5, OPA1, RSL1D1, UBAP2L, CAPN1, RTN3, SERPINB2, MACROH2A1, RRBP1, HNRNPUL1, RPL18A, TECR, RPS9, HBZ, TPI1, SPCS3, RPS20, H3C15, RPL32, TAF15, VCP, VPS26A, TCERG1, ESD, EZR, MOGS, PEBP1, GSN, ABCE1, VARS1, ECHS1, PABPC1, DHX30, CCT8, SOD2, UQCRC2, STAT5A, EIF3E, EIF5A, CD44, HADHB, RPS4X, PSMA6, TNPO3, HNRNPM, RPS3, EPB41, DDX46, FDPS, HNRNPC, PSMB1, ANP32B, TCP1, AFG2A, NRDC, DLD, KRT10, SRSF7, SYNCRIP, CSDE1, RPL34, NQO1, RPS14, SUB1, PPA1, TXN, USP5, KRT19, DDX5, STIP1, CCT5, LRRFIP1, RPA2, ACLY, HSPD1, SLC25A1, HSPA9, RPS11, YARS1, PSMC3, FLII, PSMD11, H2BC21, CSNK2A1, DKC1, FGF2, TFRC, CLIC1, HSP90AB1, EHD1, FKBP4, AIFM1, NPM1, MAP1B, HNRNPA1, RAB11B, USO1, DECR1, HNRNPA0, NME1, MATR3, RPL13A, MYBBP1A, BRIX1, PTBP1, SMC3, CALR, SMC1A, PGD, SNX3, UBA1, RPL35A, YWHAB, UGGT1, NAT10, NUCLEOLIN, SRSF6, UBE2L3, RPLP0, NAA15, PRDX5, EEF1E1, MAPRE1, SARNP, CD63, SNRPD1, CAPZB, NAP1L1, LETM1, NSF, HSPA8, NASP, GLRX3, MCM2, HNRNPAB, RPL24, SEPTIN11, INTS7, RPL9, DHX15, ALDH18A1, RANGAP1, UAP1, ILF3, ENO1, KIF5B, NCSTN, PSMD2, TUBB4B, STT3A, NACA, RPS27A, SFXN1, HSPA4, VCL, RPL35, HADHA, RPS13, ETF1, TPM1, RAP1B, RPL27A, TUBA1C, ATP1A1, RACK1, ARF1, PDCD11, EIF4G2, CKB, TNPO1, YWHAG, EEF2, MIF, RTN4, HNRNPUL2, SLC25A6, CCT4, G6PD, FTL, GHITM, CALM2, KPNA2, MPDU1, HP1BP3, CCAR2, USP14, PRPF6, STRAP, SURF4, S100A6, EEF1B2, PTMA, DDX39B, PSMB6, CANX, AP1G1, UPF1, XPO1, HNRNPR, PSMD14, ARF4, RUVBL2, HNRNPH3, TPM4, SUPT16H, PKM, LGALS1, RPS18, DMD, FARSB, RAB2A, PABPC4, COX4I1, HNRNPF, YBX1, PPP2R1A, DDX1, ETFB, CTSC, SLC3A2, EIF6, AK2, FKBP3, ANXA7, HDAC2, GCN1, TMPO, UGP2, CLTC, FASTKD4, IPO9, MAGOHB, STMN1, GGH, PPIF, DLST, IGF2BP1, RPL8, HEATR1, SNRNP200, DDX23, PARK7, EIF4G1, COPB1, MDH2, AP2B1, SEC31A, RPL29, ARHGDIA, RPL7, EEF1A1, RPS19, PSMB5, SRSF1, EEF1G, RPL19, RPL12, ATP2A2, CAD, THNSL1, PNP, PRPF8, VAPA, NME1-NME2, UBE4B, NUDC, RRP12, PSME1, NPEPPS, RPS6KA1, TPR, COPG1, PDS5A, PRPF19, CYCS, SNU13, PSMA2, MSH6, SLC25A3, NDUFA6, ACTC1, HSPE1, IGF2R, HARS1, PFKP, PRDX4, MAP4, HNRNPH1, GSS, RPA1, SMC4, HSP90AA1, DNAJC10, COPB2, PCBP2, RPS2, ARPC2, TMED10, HSPA1B, DDX18, PRKCSH, IPO7, FUS, HNRNPDL, PSMC6, REXO2, WARS1, CAPRIN1, ATP5F1B, SF3A1, CISD2, MFN2, FARP2, USP7, CCT3, FABP5, KRT18, YWHAZ, SRSF2, RPL22, LARS1, ACO1, HSPB1, NUP93, EIF3B, TUBB, TMEM33, AAMP, EIF1AX, VPS35, NUP133, NUP210, DYNC1H1, PRDX2, TOP2A, SNRPA, HSPH1, KPNA4, EIF4A3, TLN1, RPS7, RPL26, RUVBL1, RAB1A, H2AJ, SSB, PSMA4, LDHA, PSMD5, MAPK1, MACF1, LUC7L2, CAND1, FLNC, INTS11, LMNB2, NOP58, LMNB1, HNRNPL, DDOST, RPL14, AARS1, ASNS, MYL6, SERBP1, HDGF, PDIA3, RPL21, IPO5, NOL6, CS, HK1, GART, RANBP1, RPS16, CCT6A, SNRPD3, LRPPRC, PREP, ACTN4, PUF60, SPTBN1, FLNA, DEK, HNRNPK, XPO7, SEC61A1, RPL31, BLMH, PPIB, GTF2I, RPL6, LDHB, PDCD5, CSE1L, U2SURP, TARDBP, HSP90B1, PTPA, RPS6, RPL30, RPL10, RPN1, PRMT1, MTREX, ARHGEF2, ANXA1, FERMT3, RPL23, PLOD2, ALDOA, PRKDC, SLC5A6, IQGAP1, UCHL1, TARS1, MYL12A, DHX9, ATP5PB, DNAJA1, TPD52L2, KPNB1, EIF4H, PPP1CA, EIF2S3, SF3B3, DCTN2, KARS1, RBBP4, TRPV2, UTP20, PHB2, CAP1, ACTG1, TUBB6, SAFB, MCM3, CTSZ, PSMA7, DBI, OLA1, NOP56, RPL7A, SERPINB1, EIF4A1, FSCN1, B2M, GABARAPL2, ATP5PO, HMGB2, AHCY, RPL4, G3BP1, PSMC2, AKR1A1, HSPA5, CAPZA1, SESN2, PSMC4, ATAD3A, PA2G4, PHGDH, PNPT1, ATP5F1C, CORO1C, XPO5, PDCD6IP, HM13, ELAVL1, PRDX6, PDHB, SAR1A, DARS1, CFL1, DLAT, DPP3, TAGLN2, DNM2, KRT16, LSM6, EIF3D, UBE2N, IPO11, SET, SLC25A5, RPL15, RAB5C, EXOSC10, RBMX, MSH2, CTSD, DDB1, DNAJC8, EIF3F, NONO, SNRPD2, SH3BGRL3, DDX21, GSR, CALU, EIF2S1, HNRNPU, SEC24C, GTPBP4, SACS, CCT2, RPS17, TRAP1, HGS, P4HB, DDX6, UQCRC1, RPLP2, PSMD3, PSMB4, CHCHD3, BCAP31, ACTN1, GLS, GNS, HPRT1, ANPEP, PSMC1, MTHFD1, HNRNPD
Column: 41419_2019_2045_MOESM13_ESM.xlsx-Arkusz1-Unnamed_2
Caption: in the K562 DiD− population and 646 in the K562 DiD+ population (Supplementary Table **3**)  Supplementary Table 3

Paper: PMC6817823
